Source: Rummagene, which extracts columns of genes from supplementary tables. Genes are given as human symbols even where the study used another organism, and not in the table's order.

Genes (6): GABARAP, GABARAPL1, GABARAPL2, MAP1LC3A, MAP1LC3B2, MAP1LC3C
Column: rsob-8-180106.nxml--human_orthologue
Caption: 1 light chain 3 and GABA(A) receptor-associated protein families respectively), while zebrafish have eight (**table 1**)  Comparison of zebrafish and human orthologues of ATG8MAP1LC3AMAP1LC3B2MAP1LC3Cno human orthologueGABARAPGABARAPL1GABARAPL2

Paper: PMC6223212
